Paper: PMC9647636
Gene lists read by software from the paper's tables and supplementary files (Rummagene). Names were converted to human gene symbols, whatever the organism studied; row order is not kept.

Column: DataSheet1.PDF-2-Gene_symbol
Caption: Click here for additional data file
Genes (30): RIGI, OASL, CXCL9, ZC3HAV1, ADAR, TAP1, PSMB8, IFITM3, IRF9, STAT2, ICAM1, USP18, STAT1, IFITM2, CH25H, ZBP1, STAT3, IRF7, MX1, EIF2AK2, IRF1, GBP2, STING1, MX2, IFIT1, EGR1, IFI35, JAK1, ISG20, ISG15
